Paper: PMC8149717
Source: Rummagene, which extracts columns of genes from supplementary tables. Genes are given as human symbols even where the study used another organism, and not in the table's order.

Column: 41392_2021_579_MOESM1_ESM.docx-0-Primer_name
Caption: verified the reliability and purity of exosomes extracted by ExoQuick reagent kit (Supplementary Fig. **S1c**)  Supplementary_Materials
Genes (8): BMI1 CD44 HEY1 KLF4 KRT19 NOTCH1 RHOJ THY1
